Paper: PMC7646380
Source: Rummagene, which extracts columns of genes from supplementary tables. Genes are given as human symbols even where the study used another organism, and not in the table's order.

Column: ibpc-13-157.nxml--Family
Genes (12): MMP10, MMP13, MMP15, MMP16, MMP17, MMP23B, MMP24, MMP26, MMP27, MMP28, MMP8, MMP9
